Paper: PMC9333053
Gene lists read by software from the paper's tables and supplementary files (Rummagene). Names were converted to human gene symbols, whatever the organism studied; row order is not kept.

Column: 13402_2022_689_MOESM8_ESM.xlsx-Blad1-Unnamed_0
Caption: (XLSX 46 kb)
Genes (284): TMEM79, TPSD1, CYP4F22, EFS, C8A, LRRTM3, FGB, FAT2, ZFP42, IL36A, TNFRSF10C, LY6G6C, KRT6A, DEFB4A, DOC2B, APOBEC3A, ANXA1, SULT2B1, LYNX1, ALDH1A2, CLDN17, DISP3, WFDC5, SBSN, CASP14, XG, CERS3, CADM1, RPTN, CELF3, GALR2, SOX15, SAGE1, ACSM1, ABCG5, LCE3D, GPR15LG, MUC21, NARS1, SPRR1B, PRRT4, CXCL14, EPHX3, STK32A, GRHL1, MALRD1, CRNN, POU3F1, KCNIP3, ADH7, TMEM64, CSTA, GPR78, CLCA2, CYP2E1, RAET1E, IL36B, VSIG10L, CLCA4, TMPRSS11B, CFAP47, SHROOM2, LGALS7, GNA15, KLK8, HAUS1, SMAD4, IL36RN, IL19, IL1A, CWH43, GSDMC, RHCG, TTC22, SACK1A, SPINK7, ZNF750, HPN, CPA4, CAPN14, KRT1, EPGN, TMPRSS11F, KLK12, TMPRSS11A, ARHGAP23, KRTDAP, LY6D, PIGP, B3GNT6, CSMD3, NCCRP1, APOD, FMO2, GPX3, NIPAL4, SPRR2B, ANKRD35, ABTB3, FGA, KRT4, CNFN, DAPL1, SORCS2, SPRR2D, MAGEA8, CNIH3, CTIF, LGALS7B, CDH18, PTHLH, SPRR2A, CSTB, SACK1C, NCOA1, PEG10, SRY, CHGA, SLC10A6, GSPT2, KRT6C, CALY, TMEM40, SERPINB2, IGFBP6, CSAG3, GSC, ZNF397, S100A2, DENND2C, HOPX, ANK1, PGLYRP3, KRT78, FABP5, RNF222, PRSS27, TP63, ADH1A, TGM3, SLC6A4, KRT15, SYNGR3, CPA6, SPINK5, TBL1Y, CCDC78, ZNF365, GOLGA7B, PLA2G4E, VSIG8, GNAL, PKP1, GRHL3, EIF4E3, ELAVL4, BNIPL, WNT7A, SCNN1B, ECM1, A2ML1, RRAD, GBP6, RNF225, RNLS, KLK13, AMPD3, ENDOU, TXNDC16, ANXA8, ARSF, ANXA8L1, SPRR1A, SPRR3, SCEL, OTOP3, KRT6B, NDRG1, NXN, CA4, RTTN, CALML3, ELP2, DYNAP, TENM2, CEL, DMKN, SERPINB3, DSG3, CNTNAP5, GJB6, C8G, CRCT1, FGG, PCDHB5, RIIAD1, IL1RN, CAPNS2, PGA3, KRT16, TTC9, NOD2, GKN1, ALOX12, CYP4B1, PDCD4, DRD1, LYPD3, FABP7, MARCO, KRT5, IVL, FGF19, CYSRT1, FAM25A, PDIA2, SCGB1A1, MYADML2, GJB2, LTB4R, S100A8, STEAP4, SERPINB12, IL36G, S100A12, SCG2, LRRC4, FLG, ELFN2, MAL, SLC46A2, SDR9C7, TMPRSS11E, LRRN3, TUBB6, TGM1, CIMAP2, NECTIN1, SMAD2, SLURP1, TPRG1, P2RY1, CCNA1, ELAC1, S100A9, HS6ST2, RAET1G, HOXA9, KRT75, ME2, ABCG8, KRT13, SIK1, GYS2, BAG3, CRYAB, FOXE1, PPL, SPRR2E, MAPT, PNLIPRP3, KRT14, SPRR4, ADRB2, CALML5, IRF5, PITX1, DSG1, CELF4, KRTAP3-2, SERPINB13, IL20RB, SPATA45, GLTP, RET, KPRP, DUSP5, TMPRSS11D, FZD10, MAGEA11, SLC39A2, ARL17B, NEFL, EREG
